Paper: PMC8380814
Gene lists read by software from the paper's tables and supplementary files (Rummagene). Names were converted to human gene symbols, whatever the organism studied; row order is not kept.

Column: Data_Sheet_1.docx-2-Proteins
Caption: based on the number of matched peptides in the wt and Sympk cKO groups (**Supplementary Table 3**)  Click here for additional data file
Genes (6): CWC22, DDX5, DHX15, PRPF19, PRPF8, WTAP
